Paper: PMC5799199
Source: Rummagene, which extracts columns of genes from supplementary tables. Genes are given as human symbols even where the study used another organism, and not in the table's order.

Column: 41598_2018_19980_MOESM2_ESM.xlsx-CCV_proteins_in_SHSY5Y_cells-Gene_names
Caption: Supplementary Table 1
Genes (148): STX7, GNAI3, ICA1, SNX6, IGFBP2, STRA6, PLEKHJ1, AP1S2, PICK1, HEATR5B, NAPA, AGL, ARF5, TGOLN2, AP1AR, AP1G2, TMEM9, PACSIN2, NUMB, TNRC6C, CLTB, TRIP10, RAP1B, YIPF6, STAMBPL1, AP2M1, AP2A1, TMEM50A, SLC7A1, BSG, EHD1, M6PR, SCYL2, EPM2A, CLTC, TMEM181, CLTA, KIDINS220, STBD1, PPP1R3B, ATP11C, SORL1, STX8, CTNNA1, VTI1B, NCSTN, SRC, TNK2, YIPF1, CTSD, SLC2A1, EPS15L1, TNRC6B, TMEM50B, NECAP1, NCAM1, ARHGAP17, TNRC6A, PHETA1, SNX2, LRP1, VTI1A, SNX3, STX12, AP1S1, ADAM22, RAB35, RAB4A, GGA2, CLINT1, AP2A2, VAMP4, GAK, SORT1, SNX27, AFTPH, SYNRG, AP2B1, SPRYD7, IGF2R, ATP2C1, FNBP1L, AAK1, GNB2, LAMP1, SCG2, RAB4B, CACNG4, HIP1, RALA, AP1M1, DNM2, CACNA2D1, ATP7A, STX16, C10orf88, LNPEP, AP1G1, SYNJ1, ATP1A1, HIP1R, RAB6A, PIK3C2A, MARCKS, STARD3NL, STX6, TMEM87A, SPRY4, SCARB2, RHOG, PSAP, SEZ6L2, CLTCL1, PACSIN3, SNX9, AP2S1, MRC2, DNAJC6, REPS1, NAPB, GYS1, EPN1, STX10, AP1B1, SNX1, ARRB2, ATP1B1, WDFY2, WASHC5, NSF, GAA, ABCA2, CLCN3, ATP6V0A2, CPD, NECAP2, SPRY1, GNB1, OCRL, GULP1, VPS45, EHD4, CHGA, ITGA1, SLC9A6, PICALM, DNM1, TFRC
